Paper: PMC8944442
Gene lists read by software from the paper's tables and supplementary files (Rummagene). Names were converted to human gene symbols, whatever the organism studied; row order is not kept.

Column: animals-12-00736.nxml--Gene_Name
Caption: group compared with the control group, including 27 upregulated proteins and 8 downregulated proteins (**Table 7**)  List of DAPs identified by iTRAQ analysis in breast muscle of broilers fed betaine dietaryUBE2D3RCJMB04_9n21USMG5MYH1GBDH1LANCL2RCJMB04_34i5SURF4MPSTRCJMB04_7i14EPAS1H2AFXTMEM182ALDH1A1TSTPHF20L1FKBP12.6LOC107050760PFKMRPS15FARSBRCJMB04_13p14CNN1TAGLNTTRPRPSAP2RPS2SERPINH1IGFN1RCJMB04_7d1
Genes (23): RPS15 CNN1 RPS2 IGFN1 TTR ALDH1A1 FKBP1B SURF4 PRPSAP2 EPAS1 SERPINH1 ATP5MK MPST PHF20L1 LANCL2 PFKM H2AX TMEM182 TST FARSB UBE2D3 BDH1 TAGLN
